Paper: PMC6126419
Source: Rummagene, which extracts columns of genes from supplementary tables. Genes are given as human symbols even where the study used another organism, and not in the table's order.

Column: fmicb-09-02010.nxml--GeneSymbol
Caption: upregulated and downregulated in TB, respectively (fold change ≥1.5; P < 0.05) (Supplementary Table **2**)  Top 30 differently expressed circRNAs in TB patientsTXLNGYZFYDDX3YSEC24AFAM168BPKP1SLC8A1CDC27FBXL18PPP1R12CANKLE2ZNF341RPS11LOC729218LPPDNAJC3AK000470SNX27ATMKIF2AZDHHC4FAM98ARPL36RPL23AIP6K2SPECC1TRPM7NEK7ISPDMYH9
Genes (27): ATM, SPECC1, DNAJC3, ZNF341, ZDHHC4, CRPPA, FAM168B, PPP1R12C, SEC24A, IP6K2, RPS11, SLC8A1, ANKLE2, RPL36, KIF2A, LPP, SNX27, ZFY, FBXL18, DDX3Y, MYH9, NEK7, RPL23A, PKP1, TRPM7, TSLIG3A, CDC27

Column: Table_2.xls-TB_vs_Control-Unnamed_13
Caption: upregulated and downregulated in TB, respectively (fold change ≥1.5; P < 0.05) (Supplementary Table **2**)  Click here for additional data file
Genes (58): DDX41, SNX27, PPP1R12C, ATM, PKP1, USP10, MYH9, PANX2, ABCC1, NPHP4, RPL36, FAM168B, RPL23A, GABRG3, SLC25A43, CDC27, FANCA, DNAJC3, SMARCC1, IP6K2, ANKLE2, SEC24A, LPP, TSLIG3A, COMMD7, CRPPA, ASAP1, BFAR, FBXL18, RPS6KA1, ANKRD11, DENND5A, ENC1, DDX3Y, HROB, UBAP2, VDAC2, SPECC1, TMEM230, TPTE, ARPC1B, PRKX, ZNF341, ZDHHC4, TRPM7, EXOC7, CTBP2, WAPL, SLC8A1, RPS11, ZFY, KIF2A, NEK7, MYO9A, PNRC1, MARCHF8, SCNN1A, SLC7A3
